Gene lists read by software from the paper's tables and supplementary files (Rummagene). Names were converted to human gene symbols, whatever the organism studied; row order is not kept.

Genes (12): CCN2 DCN MMP2 POSTN FAP COL1A2 MEOX1 ACTA2 TGFBI LUM COL1A1 DDAH1
Column: Table1.docx-2-Gene

Genes (13): EGR1 EMP1 FOS IQCJ-SCHIP1 CCN1 LMNA DDAH1 EEIG2 FAP CRY1 RFX2 CCN2 LRRFIP1
Column: Table1.docx-6-Gene

Paper: PMC13724366
